Paper: PMC5357997
Source: Rummagene, which extracts columns of genes from supplementary tables. Genes are given as human symbols even where the study used another organism, and not in the table's order.

Column: PHY2-4-13029.nxml--Gene
Caption: to PRE across all conditions at the POST2 time point is presented in Table **3**  Relative changes in gene expression from PRE following seven consecutive days of sham, low pressure (LP‐PEPC; 30–40 mmHg), and moderate pressure (MP‐PEPC; 70–80 mmHg) peristaltic pulse external pneumatic compression (POST2 time point)ShamGenes up‐regulated relative to PRELYPLA2MYH2ARRDC2IGFBP5SYNMDYNLL2MYOM1MYH13BCL6TRDNHNRNPA2B1HNRNPUL2GGT7MYOZ3NICN1MTIF2CALCOCO1CSTF2TC15orf52MAFBSRRM2ETFDHMAP4RFX5PGK1GOT2C10orf71SVILPTCD3SUOXNFIXFAM53CMFN2SDHCHIST2H2BEVEGFACSCATGenes down‐regulated relative to PRETIMM10
Genes (39): ARRDC2 BCL6 C10orf71 CALCOCO1 CAT CCDC9B CS CSTF2T DYNLL2 ETFDH FAM53C GGT7 GOT2 H2BC21 HNRNPA2B1 HNRNPUL2 IGFBP5 LYPLA2 MAFB MAP4 MFN2 MTIF2 MYH13 MYH2 MYOM1 MYOZ3 NFIX NICN1 PGK1 PTCD3 RFX5 SDHC SRRM2 SUOX SVIL SYNM TIMM10 TRDN VEGFA
